Paper: PMC8255883
Gene lists read by software from the paper's tables and supplementary files (Rummagene). Names were converted to human gene symbols, whatever the organism studied; row order is not kept.

Column: ab-20-0585.nxml--Gene_name
Caption: 60°C (for annealing and extension) for 30 seconds. Gene-specific primer sequences are listed in **Table 1**  Primers used for quantitative real-time polymerase chain reactionGAPDHEPYCACANST8SIA2COL9A1HBBCOL2A1COL21A1PNPLA3MYBPHPOSTN
Genes (11): ST8SIA2 ACAN COL21A1 HBB MYBPH COL2A1 POSTN COL9A1 EPYC PNPLA3 GAPDH
